Gene lists read by software from the paper's tables and supplementary files (Rummagene). Names were converted to human gene symbols, whatever the organism studied; row order is not kept.

Genes (7): SOCS1 BTG1 MTR PIM1 TET2 MSH3 JAK1
Column: CRJ-18-e13741.nxml-TABLE_2-Items

Paper: PMC10918721
